Paper: PMC8479169
Source: Rummagene, which extracts columns of genes from supplementary tables. Genes are given as human symbols even where the study used another organism, and not in the table's order.

Column: DataSheet_1.docx-1-Table_S2_DDR-related_genes_and_functional_pathways_enrolled
Caption: qualifying advanced lung cancer patients were eligible, including 86 NSCLC and 36 SCLC participants (**Table S1**)  Click here for additional data file
Genes (8): MLH1, MLH3, MRC1, MSH2, MSH6, PMS1, PMS2, RPA1

Column: DataSheet_1.docx-1-Table_S2_DDR-related_genes_and_functional_pathways_enrolled_1
Caption: qualifying advanced lung cancer patients were eligible, including 86 NSCLC and 36 SCLC participants (**Table S1**)  Click here for additional data file
Genes (8): CUL4A, ERCC1, ERCC2, ERCC3, ERCC4, ERCC5, NR1H2, RPA1

Column: DataSheet_1.docx-1-Table_S2_DDR-related_genes_and_functional_pathways_enrolled_2
Caption: qualifying advanced lung cancer patients were eligible, including 86 NSCLC and 36 SCLC participants (**Table S1**)  Click here for additional data file
Genes (22): BAP1, BARD1, BLM, BRCA1, BRCA2, BRIP1, HR, MRE11, NBN, PALB2, POLQ, RAD50, RAD51, RAD51B, RAD51C, RAD51D, RAD52, RAD54B, RAD54L, RECQL4, WRN, XRCC3

Column: DataSheet_1.docx-1-Table_S2_DDR-related_genes_and_functional_pathways_enrolled_3
Caption: qualifying advanced lung cancer patients were eligible, including 86 NSCLC and 36 SCLC participants (**Table S1**)  Click here for additional data file
Genes (13): BLM, BRIP1, FANCA, FANCB, FANCC, FANCD2, FANCE, FANCF, FANCG, FANCI, FANCL, FANCM, USP1

Column: DataSheet_1.docx-1-Table_S2_DDR-related_genes_and_functional_pathways_enrolled_4
Caption: qualifying advanced lung cancer patients were eligible, including 86 NSCLC and 36 SCLC participants (**Table S1**)  Click here for additional data file
Genes (7): ATM, ATR, CHEK1, CHEK2, MDC1, TOPBP1, WEE1

Column: DataSheet_1.docx-1-Table_S2_DDR-related_genes_and_functional_pathways_enrolled_5
Caption: qualifying advanced lung cancer patients were eligible, including 86 NSCLC and 36 SCLC participants (**Table S1**)  Click here for additional data file
Genes (13): APEX1, MUTYH, NEIL1, PARP1, PARP2, PARP3, PARP4, PNKP, POLB, POLD1, POLE, TDG, XRCC1

Column: DataSheet_1.docx-1-Table_S2_DDR-related_genes_and_functional_pathways_enrolled_6
Caption: qualifying advanced lung cancer patients were eligible, including 86 NSCLC and 36 SCLC participants (**Table S1**)  Click here for additional data file
Genes (10): LIG4, NHEJ1, PARP3, POLL, POLM, PRKDC, RAD50, XRCC4, XRCC5, XRCC6

Column: DataSheet_1.docx-2-Gene
Caption: qualifying advanced lung cancer patients were eligible, including 86 NSCLC and 36 SCLC participants (**Table S1**)  Click here for additional data file
Genes (48): ATM, ATR, BAP1, BARD1, BLM, BRCA1, BRCA2, BRIP1, CHEK2, CUL4A, ERCC2, ERCC3, ERCC4, ERCC6, FANCA, FANCB, FANCD2, FANCE, FANCI, FANCL, FANCM, MDC1, MLH1, MLH3, MSH2, MSH6, MUTYH, NEIL1, PALB2, PARP2, PARP3, PARP4, PMS1, PMS2, PNKP, POLD1, POLE, POLQ, RAD50, RAD51, RAD51B, RAD51C, RECQL4, RPA1, TDG, TOPBP1, WRN, XRCC4

Column: DataSheet_1.docx-9-Gene_symble
Caption: qualifying advanced lung cancer patients were eligible, including 86 NSCLC and 36 SCLC participants (**Table S1**)  Click here for additional data file
Genes (59): B2M, BTLA, CD160, CD27, CD274, CD28, CD40, CD40LG, CD70, CD80, CD86, CTLA4, HLA-A, HLA-B, HLA-C, HLA-DPA1, HLA-DPB1, HLA-DQA1, HLA-DQA2, HLA-DQB1, HLA-DQB2, HLA-DRB1, HLA-DRB5, HLA-E, HLA-F, HLA-G, ICOS, ICOSLG, IDO1, IFNA1, IFNA10, IFNA13, IFNA2, IFNA4, IFNA5, IFNA6, IFNA7, IFNA8, IFNB1, IL10RB, IL6, IL6R, LAG3, PDCD1LG2, STING1, TAP1, TAP2, TGFB1, TNFRSF13B, TNFRSF13C, TNFRSF14, TNFRSF17, TNFRSF18, TNFRSF4, TNFSF13, TNFSF13B, TNFSF18, TNFSF4, TNFSF9

Column: DataSheet_1.docx-10-LADC-TCGA
Caption: qualifying advanced lung cancer patients were eligible, including 86 NSCLC and 36 SCLC participants (**Table S1**)  Click here for additional data file
Genes (11): CD28, CD40, CD70, HLA-DQA2, HLA-DQB2, STING1, TGFB1, TNFRSF13B, TNFRSF14, TNFRSF4, TNFSF13
